Source: Rummagene, which extracts columns of genes from supplementary tables. Genes are given as human symbols even where the study used another organism, and not in the table's order.

Genes (8): RPS15, RPS20, RPS13, RPS21, RPS16, RPS18, RPS17, RPS19
Column: Table1.docx-2-Sample_1; Table1.docx-3-Sample_1

Paper: PMC11739076
